Paper: PMC7423927
Source: Rummagene, which extracts columns of genes from supplementary tables. Genes are given as human symbols even where the study used another organism, and not in the table's order.

Column: 41598_2020_70707_MOESM1_ESM.doc-2-Target_gene
Caption: alkaline phosphatase (AP) activity (Fig. 4c). Additionally, RT-PCR (Fig. 4d) and qRT-PCR (Supplementary Fig. **S1**)  Supplementary Information
Genes (6): GATA6, SOX7, FOXF1, OTX1, CDH5, SOX1
